Source: Rummagene, which extracts columns of genes from supplementary tables. Genes are given as human symbols even where the study used another organism, and not in the table's order.

Genes (107): TP53, NFKB1, NR1H2, FOXM1, MEOX2, HES1, GTF2I, CEBPZ, SMAD1, E2F6, SOX8, MZF1, NFE2L1, IRF1, GLI2, HOXB8, XBP1, PAX6, MEIS2, ARID5B, SREBF1, CREB3, HMGA1, E2F7, JUN, NFE2L2, ETV1, HEY1, NFIX, ZEB1, SOX21, GLIS3, RFX4, BHLHE40, E2F1, MESP1, TRAF4, OLIG2, ATF3, STAT3, NFIA, NKX2-2, LMO2, IRF2, HEY2, SOX12, ARX, MAFG, CREB5, TGIF1, NFIB, POU3F2, TFE3, MSX1, ZBTB16, SOX5, MEIS1, POU3F3, THRA, ZNF219, NFAT5, TCF4, TERF1, KLF4, PEBP1, CUX1, DMRTA2, MYC, EGR1, FOXK1, CREM, MEF2A, FOXP1, RELA, HMBOX1, EGR2, OLIG1, BMAL1, BBX, INSM1, BPTF, SMAD4, CEBPG, PARP1, NR4A1, SOX2, NR2F1, SOX4, FOS, TRIM28, ARID5A, FOXO3, GSC, MYBL2, SOX9, ETV4, ATF4, CENPX, EWSR1, BATF3, CDC5L, FOXG1, RBPJ, MAX, BACH2, SOX15, NFIL3
Column: media-2.xlsx-Table_S5-Unnamed_2

Genes (1392): SPRED2, G6PD, JUN, INTU, TCIM, NR2F1, RBM22, HBEGF, ORC4, MTHFD2L, CCM2, PKMYT1, OGFOD1, STUB1, NTMT1, SLC25A33, PRMT1, ENO1, PURA, GOLGB1, NHERF2, RPL36, HNRNPM, CEBPZ, PGM3, TMEM41B, MRPL3, PLTP, ST13, SCP2, EGR1, RCN1, PLA2G4C, CERS6, PIF1, SH3BP5, GCDH, CREB5, GPM6B, MDH1, PSAP, PTMA, DDX21, FAM107A, SLC31A1, PRELID1, UTP6, CRYAB, TRIM56, PEAK1, MYDGF, LTBP1, DAD1, ZKSCAN1, ZCCHC24, SELENOP, TSC22D4, EIF1, ZNF24, SPRY4, MAN1A2, FYN, SOX2, QKI, ARL6IP1, CHD7, NOB1, ITM2C, SPAG16, PTN, TM2D1, PDIA3, SVIP, COPG1, BEX4, BRI3, BET1, NOP10, YIPF2, ERP29, TIPRL, FKBP10, RFXANK, PRKCA, GNB4, COPA, MAFF, MAP1LC3B, RSL24D1, BBC3, CDKN1A, TMEM245, ARLN, P4HA2, GSTK1, AZI2, SAR1B, CALM1, IKBIP, CISD2, ZNF219, DDIT4, INPP5K, UBL3, LAMP5, SLC2A8, BTBD3, DYNLL1, SNTA1, RRAS, SRSF6, SUPT7L, RHOJ, FIP1L1, TXNRD1, ILK, MGLL, JAM2, OST4, HMGCS1, SCML1, C11orf24, F3, CCNI, CDK10, ATP2A2, NMD3, VDAC3, PMP22, NDUFAB1, RAB5A, ZNF207, LHFPL2, ABCA1, DDB2, NDP, LRRFIP1, KLF6, FXYD6, CMBL, SMARCE1, TAF7, GABARAPL1, CALM2, MFSD2A, TNRC6B, ANP32A, PES1, SLC3A2, TAF1D, SNRPD2, NDFIP1, DST, TIMP4, CCNH, GPSM2, KNOP1, NPDC1, YPEL5, SRGAP3, ZNF181, NGDN, RPL36A, ADGRG1, DECR1, MAP2, SLC1A5, GLG1, BIRC2, NCAPG, MRPS22, SERINC3, IRF2BPL, SUMO2, DDX17, HNMT, UQCRB, PAPSS1, DNAJB6, HINT1, GOLT1B, CEBPD, DEF8, AKAP9, ID4, PLEKHB1, TMEM128, SCG3, FGD4, TMEM14A, MAPK8IP1, CUX1, DNASE2, SNRPC, EIF4EBP1, FOS, SLC20A1, MAPK1, INSM1, HMGA1, CCDC85B, GOLGA4, CREM, UBC, CD82, SLC4A7, LRRN3, MTSS1, RTN3, RPL22L1, CMSS1, SOX11, CRNKL1, ALDH2, SHMT2, UGP2, ATP6V0E2, SQLE, METRN, RUVBL2, TCF3, TMEM70, IFT25, SPATA2, KDELR2, LMO4, TIA1, RAB33A, NFIX, TRIL, MVD, ALDH6A1, TAF10, TMEM178A, ZNF462, SMC5, CCDC59, SERPINH1, KLHL42, ETV5, NLRP1, DDIT3, NFIA, TRAM1, RPL14, FGFR3, TIMP3, NDUFC2, COA1, MARCKS, WASHC4, CDK1, MAP1A, PDLIM5, CASP3, HEY2, BLOC1S2, WIPI1, RPL32, KIZ, SRA1, DUSP10, ARRDC4, SCOC, ROCK2, ZNF581, HSP90B1, PDE4DIP, PSMA3, TNFRSF10B, HMBOX1, NR4A1, WDR33, MAT2B, ADAMTS9, ATP6V0D1, SLC39A6, FEM1C, GOSR1, CAVIN1, LTV1, TIMP1, PSMA7, NSD3, PREX1, ZNF524, NLGN3, TRAF3IP2, ARF4, NNMT, PPP1R15A, IFI16, BRF2, NAA35, ING3, ARAP2, LSM5, SULF2, HES4, MYO10, CNN3, CLIP1, CNIH3, STK17B, DUSP4, RBAK-RBAKDN, RAB5IF, MLF1, IFRD1, THTPA, KCNE4, CPNE2, TALDO1, TXNDC17, EFHD2, FEN1, ACBD3, EXOSC8, TMEM51, SUB1, BTG1, ATXN1, PEA15, CLEC11A, PNMA2, RSRC2, MORF4L1, ANXA4, ATP5MG, PFKM, GHITM, DMRTA2, TKT, CNIH1, CPNE4, SPARC, RAN, PPM1B, SRGAP1, ANLN, CPXM1, AHCYL1, PNPLA2, ANXA6, TRIM44, DPF3, RAD23A, ATG101, MED10, FMNL2, REV3L, RGMA, TFDP2, CRBN, HACD3, LDLR, CAMK2D, ELP2, SCD, THRAP3, DHRS7, JUND, PRMT5, RPL28, TERF2IP, TRAF4, ROMO1, IQCE, QSER1, PPP1R14B, SAP30, CYFIP2, SMS, GOLGA3, CHN1, CDK2AP2, RRAS2, NUDT1, OSBPL8, CDC42BPA, MVB12A, ATP6AP2, CFL1, EEF1A1, FAM114A1, ZNF92, AP1S2, ZNF428, TSC22D1, NAMPT, SIRPA, ATF3, HMGB1, TUBB2A, TRIAP1, CTSF, SMC6, RPL23A, STIM2, RPL24, SDCBP, FKBP8, RDH11, NKAP, ATF6, FCGR2A, THY1, TRIM2, SSNA1, CCDC91, ALDH3A2, GRB10, LMAN1, STXBP1, RPN2, SRPX, SLC35H1, TBC1D5, DUSP3, ODC1, GADD45B, HERPUD1, ILF2, CLIP3, GINS2, ZEB1, PTPRZ1, VRK3, HCFC1R1, CD9, FASTKD5, VPS37B, CA2, FARSA, TSPO, FOXN3, GAS1, NRP2, ANXA1, DCX, PIK3CA, COX6B1, COX19, RRAGC, ACTG1, CD63, TMSB15A, DHCR24, KIF22, CHD1, BCAN, NRGN, YPEL3, GLUL, CDK6, HMGN5, MALSU1, TERF1, MSMO1, SERPINB6, S100A11, SLAIN1, ATP6V1A, ALKBH3, TNFRSF12A, POLR1D, GNL3, UQCR10, DNAJC2, PAFAH1B3, IRF1, ATP6V0E1, LAMP2, COX5A, CCT5, TPGS2, RAB32, BUD31, CALM3, NUCKS1, S1PR2, SAP30BP, UHRF1, AK4, USP53, LDLRAD3, ISCU, ANAPC13, MAP1B, ELAVL3, ATP5F1D, HOMER3, TRIM47, RBPJ, MDM4, DCLK2, DDX5, RNF19A, CLTC, IGBP1, ZNF106, TRAPPC1, SLC4A4, LIMCH1, PSMD7, ZC3H6, EIF3D, MCM7, ITPR2, BOLA3, PCDH17, LPIN1, EEF2, SLC35F6, ADORA1, SMIM3, BID, DUSP14, RPS20, EIF2S1, CNOT2, RALA, EIF3M, BUB3, SF1, C2orf80, ARID5B, TMEM218, PPP1R9A, SLC25A37, TXNDC15, CMC2, DAG1, KLF10, PPIA, TUBA1A, PPM1K, ADCYAP1R1, UBE2E1, THRA, MORF4L2, APMAP, PPIL4, MZT2B, SOCS2, CNP, BOD1, CDKN1B, RIPK2, HDGF, OLIG2, THUMPD2, FDPS, EIF1B, BAX, ARID5A, MAGOHB, VASH1, LRRTM2, SCRN1, MDH2, NPAS3, ANXA2, CDCA7L, STMP1, CBY1, CYTH2, YWHAH, RNF145, EPDR1, PRUNE2, GPR108, FJX1, CETN2, GTF2I, TEAD2, SET, FGF1, APOL2, TXNIP, DDR2, XRCC1, MTCL2, PLPP5, DLGAP4, TSPYL1, INSIG1, PCNA, SMAD9, HSP90AB1, GGNBP2, ETV1, RPL35, WTAP, GFAP, PHLDA1, ASNS, JAKMIP2, RCAN1, BSDC1, PGK1, VPS35, NAA20, RASSF4, UBALD2, BRD3, SAT1, AQP4, SAPCD2, FADS3, PID1, CPVL, HNRNPK, CCP110, NOP58, ADA, ARID1B, TMEM43, RAB3A, CSNK1E, RAB31, MAP3K2, DCP1A, PLK1, PBK, SERPINB8, DNAJB2, CCDC80, NXT1, VEGFA, CCNG2, TTLL7, MRPL41, TMEM53, HSBP1, TSPAN5, USP16, PAFAH1B2, CIRBP, LMF2, USP1, S100A6, ID1, DNAJA1, OLA1, NUDT21, ALG8, SMARCA1, CHD4, HAPLN1, RBCK1, IWS1, PDIA6, ERF, SELENOK, SALL2, GPSM1, VIM, ZFP36L1, CCNL1, HNRNPA1, GOLGA2, SNX5, FOXO3, PHYHIPL, BLOC1S1, KMT2A, MAPK1IP1L, CIB1, DPM1, PIH1D1, POLR3GL, TMED2, ELOVL5, ATP1A1, RIOK2, PDPN, PBX1, CFLAR, KRT10, RASSF2, PRDX1, SMIM29, IRF2BP2, PAIP2, VCP, NUB1, FNBP1, MYO9B, CD44, PTPRE, TIMM8B, WAC, KIF14, HSPA8, RPS15, MDM2, FYRD1, DEK, SDC2, VAMP2, PCBP1, TSPAN3, CLU, SBDS, ACTA2, SELENOW, CEBPG, DNAJC7, USP11, NOL8, ESCO2, S100B, TRIP11, UBQLN1, EIF2S2, NFIB, UFM1, AKAP13, LONRF2, CRIP2, RTN4, PHGDH, MMP2, PURB, CCPG1, OSER1, HCCS, HEXB, PSMA4, KIF20A, CCNA2, APPBP2, SNRPB2, SCG2, HSPA5, TBCA, RHOQ, ELMO1, OPTN, BICD1, TRIB2, NFE2L2, EIF2S3, ZFP36L2, DEGS1, COMT, RBM39, CKB, PAQR6, COA3, SMAD1, MRPL40, TPST2, TXN, GJA1, SAFB2, SPTSSA, HSPH1, ABCD3, APRT, KHSRP, STMN1, SPOP, UBE2K, SND1, MYBPC1, VWA1, RHOC, RNPS1, GAPDH, DPY19L3, HSPB1, MEIS2, HES1, APCDD1, ARMCX1, TRMT1, PPP3CA, RPLP2, DUSP1, COPS5, YBX3, SRSF9, ANP32B, SELENOT, PSAT1, EBNA1BP2, TRIB3, MAP3K7CL, SLC6A9, ETFRF1, NDUFC1, SLBP, ITGAV, HMGB3, EZR, LFNG, MDFI, FAM110A, IER2, MAD2L1, PGPEP1, CCT6A, TGIF2, ARC, GRAMD2B, SERTAD1, SDC3, PIGU, HNRNPU, C14orf119, PRNP, FIBIN, TPP1, PNN, GGCT, PRDX2, SOX4, SERINC5, NOVA1, CEBPB, EIF2AK3, TMEM106C, ETFB, EIF4G3, FKBP1A, RPS2, LSM12, GOLPH3, RPL10, ACTN1, KLHL4, BCAS2, CHURC1, HNRNPC, PLA2G5, RAD51AP1, TRA2B, CITED1, POP5, TNC, RMDN3, TAOK3, UBE2D3, SLIRP, WWTR1, COPB2, TPGS1, WLS, SYT11, TAGLN2, PLSCR1, UCHL1, DHPS, MAP3K20, BEND5, CREBRF, TBC1D15, CDK2AP1, CGGBP1, C1QBP, MPC1, YBX1, NAPA, TCEAL9, HEY1, TMEM97, PDZD11, PJA2, YIPF3, ITSN1, PNRC1, CYSTM1, BLZF1, CEP95, UGCG, RAB13, KPNA2, CCDC124, CDV3, PLEC, IL1RAP, EXTL3, TXNDC12, RPLP1, MAGED2, ANKRD11, TP53I11, LARP6, PHLDB1, FSCN1, EMP3, SNW1, PGP, TNFRSF1A, EXOC1, FBXW7, NDUFAF8, TBC1D17, YIF1A, C6orf141, ERCC1, SRP54, SLC1A3, NAV1, GAP43, SELENOS, PPAN, CYCS, RFX4, FAM120AOS, APEX1, TOMM7, SYNE2, DNAJB11, LGMN, RPS27L, LIMS1, TRAPPC6A, PSPH, CRLS1, GRN, MIDN, UBA3, DLC1, CENPH, PDE4B, GALK1, PCDH9, ZNF627, BRI3BP, HIP1, RAB39B, SSBP2, UBE2B, APC2, LONP1, JMY, MAGED1, ATP5PO, COL4A2, TRIM16, LAPTM4A, RPF2, MTHFD2, KIF1A, ZNF608, RNF25, RNF13, RNMT, SPNS1, SRSF3, SEC22B, MID1IP1, MAD2L1BP, SRSF2, TMEM59, MAP9, TUBB4B, XRCC5, LY96, RAP1B, ALDH9A1, LYPD1, RFTN2, VXN, CHID1, HDDC3, ELOVL6, SDHB, DRG1, MT2A, GPATCH4, MPG, MEIS1, IGSF3, TMEM14B, PIM1, TULP3, ENOPH1, SSH2, ALG2, MSRB1, CARHSP1, B3GAT3, COX20, SH3BGRL3, SLC22A17, RAB34, EXOSC5, FHL1, AKT2, ZBTB20, SKP1, PLAT, POLR2E, TXLNG, MCL1, HM13, LYAR, HRK, CD151, SARAF, PARP2, FILIP1L, ACLY, KRIT1, ABAT, SAR1A, HMGCR, TMEM123, APBA3, BLVRB, EMC2, FAM181B, RWDD2A, ATP2B4, ARHGEF2, BCAT1, CPEB4, REEP5, MEST, TIGAR, FOSB, MID1, LAP3, RELB, PLLP, DDX39A, DERL1, DHFR, TSG101, COMMD6, PSMC2, PRSS23, HES6, CBX5, SNRPD1, DYNC1I2, PDGFC, NUPR1, NMB, UNG, KCND3, RAB6B, CFL2, DRAXIN, RAC1, DNTTIP1, SCD5, PARP1, HSD17B11, UBB, HSD17B7, EZH2, HAX1, IL32, HOPX, TIMMDC1, GNAI3, RAB1A, MED13, ACTR3, PTP4A2, YIPF5, ATF4, BCHE, LYST, UBA5, SEZ6L2, CD164, SEC31A, SPRY1, ATP1B2, SERPINE1, LURAP1L, GOT1, UBE2S, STK17A, P4HB, CRY1, TCEA1, PKM, NDUFA8, CALU, TMEM158, TMT1B, DYNLT1, LRRC17, SCN3B, HNRNPA2B1, ZC3H13, CSRP1, NPC2, NXF1, FKBP2, DUSP11, FZR1, AKAP8L, NAGK, CLIC4, ANKRD17, CTNNAL1, SRSF7, NRCAM, ID2, GSK3B, TPT1, JAG1, RTKN, CCND2, BTG2, CENPU, CALR, FZD3, ACSS2, DCAF13, NIM1K, BKGD, CHD2, RB1CC1, PPP2R1A, FBXO32, HDAC9, AURKB, TAGLN3, PSMB2, UAP1, EMP1, ERG28, SH3BGRL, HDHD5, FOXG1, ACTR6, CXADR, PPM1D, SERPINE2, STMN4, TNFRSF21, TGIF1, ZFP36, MASP1, NTM, CXXC5, CLMB, SUCLG2, RHOB, L3HYPDH, TROAP, NFE2L1, CCDC34, STAT1, LIPA, OLIG1, CDC5L, DPYSL3, CCDC106, SLC38A2, TIMP2, OSGIN2, TSKU, TCF4, TRIM9, NUDT3, RBMX, GPAA1, SMIM14, TMED1, PITPNC1, RSL1D1, XBP1, HIGD1A, DNAJC3, PGM2L1, NACC2, RACK1, TMBIM6, GADD45A, TMUB2, ACTR10, PTTG1IP, PLIN3, ARRDC3, PSD3, ZEB2, ARL4A, TSPAN12, TMEM59L, HMGB2, IFI35, SEC13, ZFAND2A, PFDN5, RPL41, HSD17B10, PYCR1, COTL1, PGD, ATF7IP, FOSL2, KIF1C, ATP5MC2, REXO2, CORO1C, SMIM19, CIRSR, PHF20L1, SYPL1, STX10, RNF113A, NICOL1, HDGFL3, ABHD2, GCLM, NDRG2, ADD3, DAAM1, TBC1D23, TMEM50A, SH3GLB1, DLL3, ARPC3, KIDINS220, SEPHS2, DCTN6, IFT20, HDIP1, MOXD1, DNPH1, SDSL, FAM177A1, GPX4, RPH3A, EPB41L1, NEK6, SQSTM1, NPM1, TGOLN2, BAALC, FAM111A, TMOD1, COPB1, PTMS, VAMP5, ANXA5, BCL2L1, YES1, FTH1, XRCC6, LGALS3, CHPT1, CLK4, SPAG7, PLD3, PTTG1, PDGFRA, PRR7, TMEM167B, AIMP2, DCPS, ATXN10, FGGY, TUBA1C, RBM7, DBI, PSRC1, NCKAP5, LNPEP, MEOX2, TWF2, RNF114, APP, BEX2, ATG5, DNAJC1, ZBTB7A, DUSP6, PCLAF, KLHDC8A, SPRY2, AGO2, IRS2, ITM2B, BORCS8, MYC, GOLGA5, TMT1A, ETV4, C6orf62, CPE, HMOX1, NRBF2, BZW2, ENC1, ARL6IP5, LETMD1, NUSAP1, PNO1, REST, ING4, TUBB2B, CCDC174, DNAJB9, SRP72, LMO1, FTL, ASF1A, IMPDH2, RHEB, CYC1, TSPAN11, PPP1CB, DKK3, NASP, TFG, SEMA5A, PSMA5, JUNB, SEMA6A, ZMAT3, LRRFIP2, GEM, LMNA, GLB1, TMX2, ASPHD1, CHMP1B, SYTL2, MARK2, UBE2C, AGT, PDLIM1, MTDH, CDCA8, AP3D1, SESN3, JPT1, ARL3, SFXN5, SPCS2, AIG1, PYGB, TMSB10, NBEAL1, NSDHL, YY1AP1, ARF1, CAMLG, ARL4C, NUCB2, CBR3, HMG20B, IFT57, LACTB2, MLC1, PRCP, GDF15, WHAMM, NARF, CCDC184, NFKBIZ, ADGRL3, SEC61G, EIF3E, RGR, EIF5, STK40, TUBA1B, TOX4, MRPL51, PRPF19, NOTCH1, MBNL1, NQO1, XPOT, BSG, LIMA1, RPL26L1, RBM8A, HSPA9, MXD3, PPP2CA, RPS16, PLPP3, SOX5, SKA3, SYNDIG1, NME7, BNIP3L, CDK14, PTRHD1
Column: media-2.xlsx-Table_S5-Unnamed_3

Genes (108): ARID5A, PEBP1, TCF4, SOX12, GLI2, TFE3, SOX9, EWSR1, THRA, EGR1, FOXK1, TGIF1, ATF4, MEIS1, NFE2L1, ZEB1, ETV1, RELA, POU3F2, ARX, FOXP1, NFIL3, NFIX, INSM1, RBPJ, SOX21, CENPX, SMAD4, FOXG1, LMO2, NFIB, SOX2, NFE2L2, GTF2I, SREBF1, IRF1, MEF2A, MYC, E2F6, CREB3, E2F1, NR2F1, PARP1, NR4A1, MESP1, BATF3, OLIG2, MYBL2, NFKB1, EGR2, POU3F3, RFX4, XBP1, MAFG, CUX1, ETV4, MAX, NFAT5, TRIM28, OLIG1, BHLHE40, STAT3, CREM, ARID5B, SOX5, ATF3, NFIA, HEY1, SMAD1, BACH2, MEOX2, HOXB8, MZF1, PAX6, IRF2, FOXO3, KLF4, NR1H2, HMGA1, HMBOX1, ZNF219, JUN, CREB5, MEIS2, FOS, TERF1, DMRTA2, E2F7, MSX1, SOX8, TP53, HES1, CEBPZ, NKX2-2, TRAF4, CDC5L, HEY2, CEBPG, SOX4, FOXM1, BBX, SOX15, GLIS3, BPTF, DEAF1, GSC, BMAL1, ZBTB16
Column: media-2.xlsx-Table_S5-Unnamed_4

Genes (1426): MORF4L2, REEP5, FYN, RAB5A, PSMA7, GEM, CBR3, UBA3, SAFB2, CCDC106, EMP1, ID2, PAFAH1B3, TNFRSF1A, YWHAH, RPL28, CIRSR, ABHD2, ALDH6A1, GGCT, MAP9, CTSF, ADA, RHOJ, HNRNPM, EIF3D, RPLP1, MZT2B, ZNF106, ARHGEF26, ANP32A, TRAM1, FKBP2, RPL22L1, RPS15, TKT, RAN, INPP5K, TSC22D4, GCLM, ANLN, RAB5IF, ZNF627, PLSCR1, SPTSSA, RBM8A, LMO4, PLIN3, STXBP1, CEBPG, HNRNPA1, TMX2, PTPRZ1, UBE2D3, SDCBP, DUSP10, SCP2, EIF3E, FAM107A, RPL10, EIF4G3, HIP1, RBPJ, FKBP8, SOX5, SLC38A2, FAM110A, UBQLN1, PPP2R1A, ITPR2, UHRF1, PLK1, SLC1A5, SELENOT, RHOQ, TSPO, CHMP1B, CMSS1, PCMTD2, SALL2, DUSP6, CPXM1, LMAN1, USP1, IMPDH2, ATP5PO, CNP, SIRPA, UBE2K, LYAR, EIF4EBP1, UBALD2, SH3BGRL, LYST, HACD3, TPT1, BLOC1S1, XPOT, IGBP1, FBXW7, COPA, SKP1, GJA1, SNRPB2, NOP10, CREBRF, PCLAF, TMEM97, FEM1C, MYDGF, GADD45A, TRMT1, TMEM59L, NTM, STUB1, DRAXIN, STK40, FGGY, PRUNE2, DNASE2, RAB13, YIPF3, AKAP8L, SPOP, CCDC59, UBA5, NBEAL1, TM2D1, FYRD1, RNF25, SPRY4, RAB32, EPCIP, CD63, NDUFC2, RRAGC, NRGN, CDV3, SELENOK, SH3GLB1, FOXG1, SDC2, TMEM53, KIF1C, MRPL51, CRYAB, F3, PDGFC, ILK, TSPAN3, RNMT, KIF1A, NR2F1, CLMB, RRAS, CDK1, ANKRD17, FIP1L1, PURB, LMNA, DRG1, CWC25, ZMAT3, AGO2, ZNF92, PLA2G5, CBY1, NOTCH1, INSIG1, FOSL2, SOD2, MARK2, CCT6A, C2orf80, TRIM56, SYT11, CDKN1A, ADCYAP1R1, DNAJB6, HMG20B, SMAD1, IFT57, NRP2, TNFRSF10B, TEAD2, ARL4C, CCT5, BDP1, SLC39A6, GLUL, DAD1, KDELR2, EXOC1, TMSB15A, IQCE, STK17A, ATP6V0E1, TMEM41B, ATF7IP, EPB41L1, YPEL3, GOLT1B, CXXC5, BSDC1, HES1, CGGBP1, SRGAP1, TGOLN2, TAF10, BUD31, ARL4A, RPLP2, ARAP2, RPS16, TSG101, PIK3CA, SLC22A17, RHOB, SEC22B, EZR, EIF1B, DYNLL1, MRPL40, HBEGF, PIM1, TOMM7, PYGB, RASSF4, FIBIN, ATP1B2, DDR1, PDPN, TIA1, ANXA1, ESCO2, DNAJC3, SNTA1, GOT1, CHD4, CEBPB, S100B, MEOX2, CD82, ABCD3, NOB1, PTPRE, ALKBH3, RPS20, ZNF181, RAP1B, LPCAT1, EXTL3, YES1, DNTTIP1, PPP1R15A, TRAPPC1, PLD3, BORCS8, ASNS, PKMYT1, TAGLN2, NAA20, NOP58, DDR2, DHCR24, MVD, NAPA, KIF14, JUND, SSBP2, ARHGEF2, UAP1, TULP3, RCAN1, GOLGA3, CD9, SKA3, NDUFAB1, HSD17B11, PRMT1, CCDC184, ARL6IP5, IFNGR2, HSPA9, LSM12, RAB31, CLIC4, CYSTM1, TIMMDC1, COTL1, NKAP, JUN, SPATA2, POP5, PIH1D1, ARPC3, REXO2, ERF, TRIM69, ARID5A, GFAP, DLL3, CDK2AP2, RPL36A, TALDO1, CARHSP1, INSM1, PCDH17, MBNL1, NFIA, SLAIN1, PES1, HRK, RGR, UBB, ATF4, MCL1, NUDT1, HNRNPA2B1, LRRFIP2, PNMA2, SAPCD2, CPEB4, LY6E, TUBA1B, XRCC6, NCAPG, SERTAD1, DPF3, ZKSCAN1, RBM7, DDX21, ETFRF1, FKBP10, NEK6, ATP6V0E2, ATP1A1, LRRFIP1, C11orf24, CCNG2, TBC1D15, MTDH, DCPS, FASTKD5, RPL24, TBCA, TMEM128, NAA35, PKM, PDE4B, CYFIP2, LGALS3, ZNF524, GSK3B, IFI16, HOMER3, EIF2AK3, MPG, VIM, RSL1D1, TMEM50A, ALG2, MYO9B, KPNA2, SPRY1, COX19, HSP90B1, PYCR1, KIF20A, GINS2, ELOVL6, RPS2, TMT1A, GALK1, PLPP5, MRPS22, CKB, ING4, VAMP5, PAFAH1B2, CALU, PPAN, PGM3, P4HA2, ATP6V0D1, PTTG1, ORC4, BLOC1S2, LHFPL2, HCFC1R1, ASF1A, AZI2, SCD5, BCAN, METRN, C1QBP, KHSRP, NDUFA8, RPF2, LNPEP, TMEM178A, VCP, FZR1, BRI3, IL32, AURKB, RGMA, HM13, CENPU, PPIL4, HIGD1A, LAPTM4A, EPDR1, ARRDC4, NFE2L1, SMC5, DNAJB9, BID, TMED1, RCN1, CSRP1, UBE2C, PURA, USP11, MMP2, DMRTA2, SDHB, KLHL23, PLA2G4C, HMGCR, WASHC4, HSD17B7, LFNG, HSP90AB1, QKI, ACTG1, PDLIM5, EIF5, CENPH, CRIP2, ZEB2, TFG, CLEC11A, BCHE, ID4, LAP3, MAP3K7CL, B3GAT3, PPM1D, COMMD6, ABCA1, DEF8, UTP6, SMARCE1, MALSU1, NFKBIL1, RIPK2, XRCC5, PLLP, CCPG1, IER2, HLA-A, AKT2, THRAP3, CCDC124, MRPL3, KCNE4, CCDC80, GOSR1, TXNRD1, RBCK1, DPYSL3, POLR2E, YY1AP1, FDPS, ITGAV, SOX11, LTBP1, AQP4, ACBD3, NGDN, CPNE2, CMBL, IFRD1, KIDINS220, CNIH1, ROCK2, EIF3M, SURF4, SRSF7, DCTN6, FKBP1A, TUBB2B, PDIA3, MED10, TERF1, COA3, TPGS1, GPAA1, TIMM8B, HAPLN1, STK17B, CDK6, NFKBIZ, ZNF428, C6orf141, TBC1D5, MRPL41, SYPL1, KLHL42, STMP1, MAGED2, TP53I11, GRAMD2B, UNG, VWA1, LRRC17, SFXN5, TCF3, MLC1, TRAF4, TMEM14B, NICOL1, TWF2, CDK10, MOXD1, S100A6, WAC, NR4A1, ATP2A2, PARP1, ATP2B4, FAM111A, RPS27L, PDGFRA, PITPNC1, TBC1D23, PRDX2, MTSS1, RNF13, SEMA5A, CPE, TCEA1, SLC2A8, RPN2, VASH1, COPG1, MED13, MAD2L1BP, ALDH2, ELAVL3, STAT1, TIPRL, HMGA1, VRK3, SPAG7, APP, FADS3, CCNI, BLZF1, C14orf119, CDK2AP1, ANXA2, SCN3B, RUVBL2, MEIS2, SSNA1, NHERF2, GPSM2, HDAC9, HCCS, CAVIN1, CMC2, EEF1A1, LIMA1, CHD2, SRP72, EZH2, TMEM106C, SOX4, MAPK1IP1L, HSPH1, RAB33A, COA1, NSD3, APCDD1, ATG101, PSMD7, EXOSC5, DUSP1, TMEM123, GNL3, ISCU, LONP1, CHN1, TMT1B, RNPS1, PSMC4, BKGD, GLG1, OGFOD1, NCKAP5, HNRNPC, EMC2, HMGB2, MGLL, OPTN, MYO10, SAR1A, CERS6, ACTN1, DCP1A, MID1, FCGR2A, ITM2B, PJA2, GNAI3, SRSF6, TUBA1C, SDSL, MSRB1, PDIA6, TPGS2, PTMA, DYNC1I2, TNC, FSCN1, TRIM2, UBE2B, PGP, EFHD2, PAIP2, HEXB, SERPINE1, HSPA5, ARID1B, ERG28, YIF1A, ADGRL3, SYNE2, CNOT2, ELP2, MVB12A, NME7, NDP, COX6B1, MID1IP1, RPL41, SLC25A37, TMEM70, ATP5F1D, NUCB2, SNTB2, VPS35, UGCG, ATP6AP2, WWTR1, TGIF2, SAR1B, HSD17B10, MTCL2, USP16, MDH2, RSL24D1, THY1, DLC1, DSEL, CXADR, PRCP, CLIP3, MLF1, MAP1LC3B, ZBTB20, FAM181A, ARLN, CD164, PID1, TIMP1, SMIM14, NTMT1, GGNBP2, TRIB2, UGP2, NUDT21, TNFRSF21, PAQR6, LPIN1, TIGAR, MAP2, YBX3, EIF2S2, RNH1, HNMT, COPB1, RFXANK, PIGU, CBX5, MASP1, LMO1, HDHD5, DNAJB11, WIPI1, CDC5L, ZCCHC24, PTRHD1, DPM1, DEK, TNRC6B, SESN3, BTG3, FTL, PSPH, GCDH, DPY19L3, FOXO3, CAMLG, HES6, NMB, CCM2, MAP1A, IRF2BP2, HNRNPK, ASPHD1, IFI35, TMEM14A, CFL1, TUBA1A, DNAJA1, RNF145, ARID5B, SQSTM1, LIPA, USP53, SELENOP, KLF6, TRIAP1, SERPINE2, WHAMM, SMIM29, MAP3K20, HMGB1, PSAP, RPL14, SPNS1, HDGF, XBP1, TMOD1, DUSP14, GPSM1, TPST2, RBM22, MIDN, RB1CC1, COPS5, KNOP1, ZNF462, NOVA1, GOLGA2, TXLNG, MARCKS, ACTA2, CCP110, CD151, THUMPD2, TMUB2, ADGRG1, ATF3, TJP1, TSPYL1, JAM2, TFDP2, ADAMTS9, PCNA, SND1, OLA1, BLVRB, CEBPD, SH3BP5, PGK1, GOLGA4, IRF1, NQO1, CEBPZ, CCNH, UBE2S, FILIP1L, GPX4, PPP2CA, SRSF9, GPR108, RTKN, CHID1, CDCA8, UCHL1, TSPAN12, ARF4, RNF114, ZNF219, TAF1D, DECR1, CALM3, SBDS, TMEM167B, LMF2, RACK1, LURAP1L, CORO1C, XRCC1, DHPS, RTN4, NFE2L2, TERF2IP, SCD, TIMP2, KLHDC8A, SEPHS2, MTHFD2L, DDIT3, PBX1, ARF1, OSER1, RDH11, APRT, VPS37B, SELENOS, PRKCA, TXNIP, CHPT1, CHURC1, CNN3, TMSB10, COPB2, ELMO1, UBE2E1, PIF1, LIMS1, ZC3H13, CYCS, PFDN5, GRN, DHRS7, PNPLA2, SRPX, CIRBP, SOX2, HMGN5, MEST, ATXN1, RAB39B, CFLAR, MT2A, FBXO32, LTV1, FAM181B, HDIP1, PRSS23, PRR7, GLB1, SDC3, RAB1A, SUCLG2, HINT1, TRIB3, SNRPD2, APBA3, MSMO1, ZBTB7A, LYPD1, WTAP, RTN3, SUPT7L, SNW1, MAT2B, CRBN, SYTL2, LGMN, NPC2, NFIB, NUB1, S100A11, HMGCS1, PSMC2, NAV1, PGM2L1, TXNDC17, NIM1K, FARSA, TRA2B, BCL2L1, TUBB2A, CLIP1, DLGAP4, PTN, ZNHIT3, LARP6, PHLDB1, PPP3CA, ANAPC13, NDFIP1, AHCYL1, MEIS1, L3HYPDH, BICD1, PPP1R14B, FGD4, CD44, PMP22, SMIM19, CUX1, PCBP1, TMBIM6, RWDD2A, KIF22, NLGN3, ERCC1, SKA1, IL1RAP, UBL3, GSTK1, CDCA7L, ITSN1, HMOX1, SNX5, LY96, HSPB1, SMIM3, ZNF24, PEA15, OST4, PREX1, SRSF3, NMD3, DDIT4, NARF, SLIRP, POLR1D, ELOVL5, BZW2, IFT25, HERPUD1, SYNDIG1, EMP3, DUSP11, TRIP11, MORF4L1, SAP30BP, MAN1A2, PPM1K, BRI3BP, NDRG2, BEND5, APMAP, SELENOW, ZEB1, RPL36, FOS, TNFRSF12A, ERP29, MDH1, STMN1, AKAP13, SCML1, BET1, PHLDA1, NASP, MPC1, PNN, ANKRD11, PAPSS1, OSBPL8, ZNF581, STMN4, PRDX1, ATP6V1A, PRPF19, COMT, FAM177A1, SMC6, KLF10, BEX4, FGFR3, GNB4, NXF1, MCM7, LSM5, REV3L, TAOK3, PLAT, SET, PCDH9, RAB3A, SVIP, CAMK2D, PNRC1, G6PD, BNIP3L, ADD3, LIMCH1, ADORA1, SUMO2, ST13, HMBOX1, PNO1, RAB34, FNBP1, PLEC, PBK, EEF2, INTU, MYBPC1, ENO1, TRAF3IP2, MAFF, SLC4A4, SCRN1, UBC, GRB10, LETMD1, CCDC91, BIRC2, TMEM245, TSPAN5, BTG2, DHFR, TROAP, FXYD6, PLTP, REST, UFM1, KLHL4, TMEM51, SMARCA1, ALG8, SLC1A3, DNPH1, NAMPT, ZFP36L1, FEN1, RASSF2, TMEM59, PHF20L1, OSGIN2, LAMP5, BUB3, DEGS1, TMEM218, ENC1, TCIM, MXD3, CCDC85B, PTMS, BRF2, DDB2, SCG3, SMAD9, YBX1, FOXN3, DBI, ETV5, RHEB, ARC, ETV4, SLC31A1, CFL2, MAGED1, MTHFD2, HES4, MAP1B, B2M, TGIF1, JAKMIP2, MAPK1, CALR, SCOC, LAMP2, SEZ6L2, NLRP1, DUSP4, PHYHIPL, RRAS2, RBMX, RNF19A, TSKU, ANP32B, PRMT5, HEY1, CRLS1, GOLGB1, AKAP9, CCND2, PSAT1, SNRPC, EIF1, CPNE4, SAT1, PPP1CB, RAC1, SPATC1L, PLPP3, PEAK1, DDX17, ARL3, ARRDC3, SLC35F6, PPM1B, DNAJB2, IKBIP, RPH3A, HSPA8, ALDH3A2, GPM6B, SEMA6A, RSRC2, NPM1, PSRC1, SERINC5, APBA2, NSDHL, NXT1, CHD1, SLC20A1, NNMT, CALM1, HAX1, CCNL1, NRCAM, BAX, JPT1, SERPINB8, MDM4, AGT, CISD2, SEC61G, JUNB, ZFP36L2, ATP5MG, DST, CHCHD10, SMS, ABAT, NAGK, BOLA3, JMY, CALM2, JAG1, MAP3K2, FAM120AOS, TCF4, APPBP2, P4HB, ID1, ZFP36, ANXA5, NRBF2, CA2, RIOK2, ACLY, DKK3, NUPR1, HDDC3, MAPK8IP1, CREB5, YIPF5, TXN, RAD51AP1, BRD3, TMEM158, CRY1, TRIM9, DCLK2, SNRPD1, GAP43, BCAT1, DDX39A, RPL23A, ACSS2, EXOSC8, PHGDH, HOPX, TSPAN11, HMGB3, QSER1, SF1, RAD23A, FAM114A1, NDE1, HSBP1, MAGOHB, FJX1, COX5A, OLIG1, SEC31A, PSMA4, CCNA2, DAG1, TUBB4B, DNAJC2, SRP54, ATP5MC2, SPCS2, PDE4DIP, SPARC, MFSD2A, SERPINH1, GDF15, UQCRB, ZNF608, VXN, RFX4, TBC1D17, ALDH9A1, GAPDH, RALA, RAB6B, KRT10, LDLR, ROMO1, SPRED2, SPAG16, S1PR2, CREM, C6orf62, SLC3A2, TAF7, LDLRAD3, ANXA6, STX10, KCND3, ODC1, NUSAP1, SERPINB6, SARAF, TTLL7, IGSF3, DERL1, PDZD11, KRIT1, GTF2I, PPP1R9A, NDUFAF8, CSNK1E, FHL1, TRIM47, EIF2S3, DCX, DNAJC7, GAS1, CHD7, SCG5, FTH1, BEX2, TSC22D1, ING3, TXNDC15, ETFB, DDX5, SLC35H1, IRS2, HNRNPR, NDUFC1, ADAM9, GOLGA5, GPATCH4, STIM2, SRA1, TOX4, DUSP3, TIMP3, SEC13, SAP30, BSG, NUDT3, DYNLT1, SH3BGRL3, DAAM1, VDAC3, PSMA3, ZNF207, AP3D1, CYTH2, ATF6, TRIL, FMNL2, EGR1, TRIM16, SOCS2, CLTC, TMEM43, THTPA, SLBP, HNRNPU, SERINC3, PLEKHB1, IFT20, APEX1, YIPF2, EBNA1BP2, RELB, NPAS3, ENOPH1, SRGAP3, BOD1, MDM2, IRF2BPL, PTP4A2, SRSF2, NFIX, CDC42BPA, PPIA, TRAPPC6A, SPRY2, ARL6IP1, SHMT2, RPL35, LONRF2, BTG1, SULF2, ANXA4, CETN2, GABARAPL1, KIZ, PRELID1, SLC25A33, CTNNAL1, ACTR10, COL4A2, ID3, PSMA5, CIB1, COX20, VEGFA, PRNP, ZFAND2A, ITM2C, UQCR10, ZC3H6, RMDN3, MYC, SCG2, CYC1, GHITM, BCAS2, FZD3, AK4, ACTR3, RNF113A, NACC2, PGPEP1, NPDC1, SUB1, VAMP2, GADD45B, DNAJC1, BAALC, CPVL, MAD2L1, LACTB2, ETV1, TPP1, CDKN1B, POLR3GL, CRNKL1, TMED2, CASP3, GOLPH3, RFTN2, KMT2A, THRA, AIMP2, PSMB2, CLK4, NOL8, TCEAL9, ARMCX1, CITED1, SQLE, SLC6A9, SLC4A7, CNIH3, CLU, CCDC174, WDR33, CEP95, PARP2, APC2, TAGLN3, ATXN10, TXNDC12, APOL2, PSD3, EIF2S1, RPL32, BBC3, MDFI, OLIG2, RBAK-RBAKDN, YPEL5, HDGFL3, RBM39, PTTG1IP, ILF2, TRIM44, BTBD3, PFKM, CCDC34, TTYH1, SSH2, IWS1, AIG1, ATG5, LRRTM2, RPL26L1, WLS, PGD, AP1S2, CDK14, ACTR6, TIMP4, DCAF13, FGF1, NUCKS1, FOSB, LRRN3, PDLIM1, HEY2, RHOC
Column: media-2.xlsx-Table_S5-Unnamed_5

Paper: PMC10871280 (part 1 of 2)
